Paper: PMC12239483
Gene lists read by software from the paper's tables and supplementary files (Rummagene). Names were converted to human gene symbols, whatever the organism studied; row order is not kept.

Column: 12933_2025_Article_2830.nxml-Table_2-Predictors
Genes (6): CD163, GDF15, IL6, IL10, FGF21, CCL22
